Paper: PMC6323490
Gene lists read by software from the paper's tables and supplementary files (Rummagene). Names were converted to human gene symbols, whatever the organism studied; row order is not kept.

Column: NP2018-4756785.nxml--Unnamed_0
Caption: Figure 6 shows TRPow group means and SE for different measurement time points (see **Table 4**)  Descriptive results for EEG beta power at rest and TRPow for EG and CG1F3EGCGC3CP3F4C4CP4
Genes (5): PODXL2, CTSG, F3, C3, C4A
